Paper: PMC2660686
Source: Rummagene, which extracts columns of genes from supplementary tables. Genes are given as human symbols even where the study used another organism, and not in the table's order.

Column: 08-0242_finalL.nxml--Case
Caption: showed 3 polymorphisms, and DHPS gene analysis showed only wild-type genotype in all samples (**Table**)  Pneumocystis jirovecii genotypes in samples identified as positive by nested PCR for 2 loci from fetal lung tissues and placenta samples*mtLSU-rRNA genotypeC1C2C3C4C5C6C7C8C9C10C11C12C13C14C15-C20
Genes (9): C12orf57, C2, C3, C4A, C5, C6, C7, C9, SUPT20H
